Paper: PMC10980950
Source: Rummagene, which extracts columns of genes from supplementary tables. Genes are given as human symbols even where the study used another organism, and not in the table's order.

Column: main.nxml-Table_1-Name
Genes (8): ANGPTL1, ANGPTL2, ANGPTL3, ANGPTL4, ANGPTL5, ANGPTL6, ANGPTL7, ANGPTL8
